Paper: PMC7230860
Source: Rummagene, which extracts columns of genes from supplementary tables. Genes are given as human symbols even where the study used another organism, and not in the table's order.

Column: jcm-09-01104.nxml--Novel_Biomarkers
Caption: enable earlier detection of decreased GFR and complications of AKI [3,111], as shown in **Table 4**  Characteristics of selected novel biomarkers for acute kidney injury [112,113,114,115,116,117,118,119,120,121,122,123,124,125,126,127]NGALKIM-1L-FABPIL-10IL-18Urine Cystatin CNAGIGFBP7TIMP-2CalprotectinAGTmicroRNA
Genes (7): AGT, FABP1, HAVCR1, IGFBP7, IL10, IL18, LCN2
